Paper: PMC2640357 (part 9 of 10)
Gene lists read by software from the paper's tables and supplementary files (Rummagene). Names were converted to human gene symbols, whatever the organism studied; row order is not kept.

Column: 1471-2105-10-42-S1.xls-Sheet1-unc
Genes (1960): PSMB4 GALNT3 ABCB6 ARPC1B OGA MRPL32 MYH14 NDUFB7 ZNF32 ZNF703 NPC2 PTRH2 BCAM CRIP2 NCSTN SND1 CETN2 ZBTB4 TBCC ORMDL3 CSF3 IFNGR2 RANBP1 SSR3 PCBP4 COX7A2 RNF4 ARPC5L ATP5PD PPP1R3F MPDU1 GNAI2 RPS6 USP9X ARMCX6 SETMAR EIF3D DARS2 COXFA4 UTP11 POLE3 NELFE SDF4 FBRS AHCYL1 YME1L1 UBP1 CAMK1G PFKFB2 OR6T1 STARD7 RNPS1 ORMDL1 PLEC TMEM175 PRDX4 RTRAF HK1 C6orf62 ATF6 TMED1 ANXA5 MTR PSMD2 TMEM208 LMAN1L COPE DDT USP8 TIMMDC1 HAUS4 CSF1R KDM5C FCGRT MAP2K2 AQR POLR3K FRG1 CHMP2B RPS25 HNRNPH1 SPTBN4 HTATSF1 UBE4B NDUFA7 NSMCE4A BYSL AGO1 IMP3 MOS SMARCC1 LONP1 DNAJA3 UXT ZNF24 TFPT XRCC5 RNF149 NUCKS1 IFT43 IFT122 GAR1 ZBTB40 OR6V1 CIB1 EFTUD2 NR1H2 GGA3 DAP3 MAN2B1 RCC1L CRELD2 RHOC STUB1 NDUFA2 MRPS26 AAR2 OR11L1 SCGB3A2 RNASEH2C IQSEC1 NDUFB3 EVPL EDC4 GLRX5 ABCD4 COX6A1 CANX RANBP9 RPL7 VPS29 ZCCHC17 HPS6 RPP21 NSMAF ALKBH5 POP7 SRSF1 TUBB2A RACK1 ZNF444 MRPL10 MRPS24 SUMO1 PPHLN1 GSG1 CALM1 MRPL17 ARL2BP THOP1 TGFBRAP1 MRPL14 ANKRD17 PDHA1 TRPC4AP ZNF446 QRICH1 TICAM1 MTREX OR4D1 NDUFA6 MMRN2 BANP RPS18 ARPC2 SPINT2 FAU ZNF358 TRA2A PMPCB RPN1 CCL24 MARK4 ARHGEF15 SERINC3 SF3B3 ABCF1 CTDSP1 COX7B LRRC8A RPS9 SNRPG VARS2 PRDX2 MAPK11 GABARAP SRSF11 ZNF207 GNAS SPG21 TMEM127 PSMB7 ATP5MG NEDD8 DRD4 RGS12 PKP3 PFDN1 BRD8 MPRIP UBE2Q1 YWHAB ZC3H11A DYRK1B RIN1 CHN2 TMEM248 SMC4 ATP5MJ NUDT5 CDC34 NT5C3A UNC45A PSMC5 NOL7 CSNK1D ATP5PO ENY2 IL9R CLEC11A ABLIM1 RPS24 KHSRP NASP KIF22 ATP5PB HMGCR CTBP2 CLPTM1L TRIR COPB1 FTHL17 SUPT16H CLDN9 SELENOS MAMDC4 MBD2 MAPK7 MLH1 WIPF2 COQ9 MNT HECA NDUFS4 TIMP1 TFG C19orf53 DRAP1 ZNF213 CNDP2 TERF2IP HOXA3 APLP2 TBC1D10B EMC4 MAP2K3 CCT7 NXT1 ATXN10 CYSTM1 NME4 MRM2 EFCAB14 FXR1 PFDN2 TARS1 MFSD12 PEBP1 TXNL1 SH3BP5 CEBPG LAGE3 PSMA7 SS18L2 LARS2 MOGS AIMP1 EMC8 MACF1 GIGYF2 CREB3L1 PELO C1orf198 MAPK1IP1L NOTCH3 CCT6A MKRN1 UBE2R2 THY1 CRTC1 SNX5 TRIAP1 MORF4L2 TPI1 HINT2 IER5 MLLT1 SMAD1 PRDX5 HAPLN4 DNAJC7 NDUFA8 CLDND1 DYNC1LI2 RBPJ GALNT11 MEGF6 POMP PTDSS2 RPL23 HINT1 MESD GSTK1 TMEM60 H3C7 RPL37A SUGT1 RTBDN CALM2 UBE2L3 FKBP2 VIM CRTC2 UBE2D3 SEC61B NDUFV3 KXD1 TIMM21 CCDC59 HSP90B1 HCRTR1 SRSF4 SLC12A9 INTS15 COPS2 CPLX2 HECTD3 UIMC1 MTF1 MAP4K2 MRPL28 RASGRP4 ACAA1 SLC25A10 SLC17A9 TIAM1 NDUFA13 CCDC28A STAU1 TMEM115 OXSM RAC1 NDUFB6 HLA-DPA1 SPG7 ROMO1 CAMK2N2 ABITRAM COPB2 KLC2 NOP10 SNX29 MMP14 STMN4 TMEM87A SEMA4A NOP58 BTF3 PLEKHM1 HSPD1 VMA22 TYK2 MRPL43 FIP1L1 DUSP22 CARD10 MRPL19 CCT5 SMARCC2 HSF1 EBP DDX46 SNRPC EIF3A RPS28 ATP6V1D CCDC167 VAMP5 KHDRBS1 PROP1 RPL23A DDX28 ZC3H13 AK2 DDX41 XCR1 SDHD NDUFV2 BBLN CCT4 EAPP TMEM88 CAP1 WDR83OS NDE1 USO1 HNRNPU SCARA3 RNF220 NSL1 NDUFA1 CCDC33 ATG4A MRPS2 GADD45GIP1 CUX1 CHCHD3 MAP3K10 TMSB10 COA1 CCT8 C20orf141 RPL7A CYP2D6 MRPS12 RWDD2B METAP1 SPHK2 ATP1A1 COX7C EIF3M ZHX3 SPIN1 GOLGB1 TNFRSF1A RBM10 HMBS SIGIRR ARL8A RPL37 EIF2AK1 PHYHD1 QTRT1 HNRNPDL PTCD3 SCAP NF2 ADRA1D FCER1G BCL7C HIRIP3 ZDHHC4 EIF2S1 GNG5 EBPL WRAP73 ADGRL1 NXF1 NDRG4 PRMT7 PSMD14 SOD1 GTF3C2 OR52M1 TMEM184B SLC20A1 BANF1 SDK2 DERL2 BAG6 NCOA6 TDG MCM3 REPS1 SELENOF ADAM15 SAT2 DDX5 MRPS5 MADD FBXO44 FOSB GRSF1 NKD2 RUVBL1 BOLL UTP3 NDUFAB1 PIK3C3 PPIA CDK5R2 ZMIZ2 THAP4 CFAP298 PRAP1 PREB ZC3HAV1L OR3A3 RING1 PPM1G POLR2L CERS2 CDH22 NSUN2 BLOC1S4 OR1K1 RPL14 AGTRAP KDM3A ACBD6 SPCS2 KCNJ4 PNPLA2 LZTS2 CSDE1 RAD54L2 C1QA UBA1 DHX15 CHORDC1 MORC2 MRPS22 ANXA2 RPL22 TSPAN10 UBE4A ISCU UQCRH H3-4 CNOT7 NCOA1 DARS1 KDM1A VDAC1 EEF2 IP6K2 FNTA UBB FAM162A CHMP2A CGGBP1 MMGT1 HES4 AGAP4 ABI1 SHISA5 POLR2G TIMM10 ALG5 RPS16 NOTCH2 TOMM22 LAMTOR5 CASKIN2 NDUFS5 NOA1 PRDM11 CIAO2B KRT3 CSTF1 PFDN5 RPL41 KDELR1 TMEM134 GPN1 MRPL18 USHBP1 RPN2 MTCH1 PCNA COX8A TROAP RNF167 PPDPF ZNF706 TST NFKB1 EIF4EBP2 FASTK PPP1CC H1-10 COLGALT1 RNF40 HNRNPC IAH1 MPST SYP ACTB BBC3 AP2S1 SLC17A7 STK25 KATNB1 GCC1 PPP1R35 PLAAT5 RNPEPL1 SNRPF PAICS RARA SHARPIN NGDN SLC5A9 SNRPD2 COPZ1 GANAB BSG GBF1 ALDH18A1 TIMM9 POLR1H SCAMP3 PARP4 MRPS6 SUCLG1 MED4 ATP6V1F DAZAP1 PITHD1 MRPS16 POLR2A SLC66A2 GORASP2 CDIP1 ECI1 YPEL5 RBX1 SFPQ RASL12 ZGPAT APEH KPNB1 LSG1 UNG PABPC1 NAIF1 BCS1L PHKB CCL22 OR51L1 COPS6 TRIM8 PMPCA ITGB1 NDUFA3 RHBDF2 DDB2 COX5B FLOT1 STRN4 RPL27A SCNM1 HMGN1 DPP8 SLC67A1 PLXNB3 TMEM9B ZDHHC5 CFAP107 GPANK1 DNAJC9 NCOR2 FKBP4 RAD23B THOC7 DPF2 LARP1 COA4 GJD4 ILRUN NDUFB10 VCF1 INO80 RPL9 HADHB PSEN2 HSPA5 DNTTIP2 TXN NDUFS3 SMC3 MPC1 WAC ETF1 ITGB7 SDF2L1 NDUFB2 JDP2 OR4D2 TAGLN2 RPS5 NUBP2 GTF3C5 NGLY1 NAGPA PIP5K1C ATF4 TCEA1 RTN4 POLR3GL SYF2 NFAM1 RUFY1 RBM5 PSMD4 ZNF277 SETD3 RPS10 ECHS1 SRSF3 PYM1 TAS1R1 CLIC1 RPL35A GLUL GPX4 IRF2BP2 COMMD3 LEPROT CCNL1 HNRNPH2 RPUSD1 TMEM50A PLXNA1 RPS15A SIDT2 CSNK1E NANS CTNNBIP1 GYPC MTCP1 TSPO TRIP12 F8A1 SNAPC2 BSDC1 PIGY TCF25 PHB2 ERH NELFCD SSBP4 PARK7 ARMH3 ANXA7 COX4I1 CD63 CHST2 ANAPC5 LY6G6C CHRNE GAS2L1 ZFYVE21 NPEPL1 TMA7 PSMB1 AP2M1 PKM ZHX2 C2orf15 LAMB2 CAMLG COG1 EEF1G MBOAT7 NDUFS1 RPS2 H3-3A MYBPC3 TECR C11orf24 RTF2 NEU1 MMS19 SLC41A3 MTPN FMC1 DCP1A FAF1 IGSF8 APEX2 MRPL34 SARNP RPLP1 SEC13 SLC15A4 APEX1 ATP6V0C JAGN1 CHMP1B EIF2B4 RPL6 MRPS21 UBE2I DAP DIABLO OR9G4 ARL6IP4 RHBDF1 FGF3 CYB5R3 LSM5 CHID1 ALKBH7 PRAF2 FAN1 RAB7A APRT PARP1 TIMM17A HDGF DDX39A COX6B1 ECH1 EIF4G2 PSME1 ADD1 SAP130 GIPC1 CUL4B PPIH TMEM258 EIF4A1 MYOF SERBP1 POU2F1 DUSP10 UQCRC1 STING1 LAS1L GNL3 CTSH GP9 AURKAIP1 IL17RC KIF1C CHAC1 EIF6 IFI27L1 MRPS11 DNPEP SF3A2 WFDC3 SNRPD3 MRFAP1 CUL4A SIPA1L1 ELAC2 TOP2B DROSHA RPS3 SLC25A5 DDAH2 POLE4 ST13 ALAS1 GTF2A2 PRCC MRPL57 PABPN1 STARD8 PTCD1 DTNBP1 MTMR14 COX14 SCRIB CFL1 STIP1 FARSB HECTD1 PKNOX1 GPI FDPS PSMG2 KANSL2 RPS3A TAF12 MRPL20 DDX27 AP3B1 HADHA INTS14 ADAMTS10 SF3B5 SDHC FIBP PTPRA MYG1 CZIB MIER2 OSBPL9 NEFM LIN37 PSMD8 YIF1A PIP4P1 SSRP1 RPS12 MDH1 RPL36 RFXANK FBXO9 RBM15B SSR2 LMBRD1 FBL SUPT7L ATP5MC3 RPL34 ZCRB1 HNRNPA3 TMED10 PDLIM1 PSMB5 LRRC42 PSMG3 LAMP1 RBM8A MAEA SDAD1 LY86 TM9SF3 TRPT1 DNAJA1 DDX23 WDR45 TSFM RPL30 MACROH2A1 TXNL4A EIF3G PEPD PRPS1 H3C12 SSB AP3D1 TSEN54 STX4 TRIOBP ANXA4 EIF4A3 GTF2E2 HSD17B10 UFD1 AIDA RSL1D1 GNA12 TULP4 CSNK2A1 DHX40 SERPING1 BRI3 AGAP3 GAPDH R3HDM2 PPIB TPPP2 LAD1 MCM2 CAPN15 CUTA STK40 MRPL40 VDAC2 CTBP1 ANAPC11 PPP2CA UQCC2 SLC25A22 PNO1 HNRNPLL ABTB1 PELP1 NAXE FAM120A FUS ITGAE VAT1 HCFC1 RPL31 SH3GLB1 VWA1 DDX55 AMPD2 IFRD2 ALDOC GLOD4 KCNK7 LRRC47 MYL9 TRIP6 MTFP1 RPL38 SHLD2 POMGNT2 GOLPH3 MYL6B PRPF8 CES2 EIF1 SEMA6B PLEKHO1 KDM3B EEF1A1 ATP6V0B NCBP3 RPP30 GSPT2 AIFM1 DNTTIP1 GATD3 ZYX GOLGA3 MBTPS1 EIF4A2 IQGAP1 UQCRFS1 HNRNPK UMPS CBLN3 PGK1 PPP2R5E NAT9 NUDT22 IMMT SLC7A5 ARPC3 TALDO1 SNRPD1 ISCA2 TXNDC5 RPL26L1 PPP1R7 RER1 ILF3 IWS1 TIA1 GNPTG RPLP2 RABAC1 PAGR1 GDI2 MPG EPHX3 NUP98 NUDT16L1 CLTA FAM89B CHST13 PSMA3 LARGE2 CDSN BOLA3 GAA HPF1 VSIR CACNA2D2 DDX50 PLA2G15 MARCHF2 RAD23A POLR2F POLR2I UQCRQ BAZ1B PPP4R3A AHCY SDCBP CKLF ZC3H15 SMG6 HRH2 DYRK4 ISLR ULK1 LYRM4 PEX14 TBC1D13 VPS9D1 PSMC4 OLFML2B GRIPAP1 ABLIM3 TNIP1 SPIB CLINT1 ZDHHC7 RPS8 C5orf15 PMM2 OR2B3 RPL12 PTMA FAM135B ATP5F1E DECR1 FIS1 HNRNPM SELENOT TBKBP1 MANBAL METTL13 SKP1 CUL2 TRIM69 COQ5 SERPINE2 ZNF146 MGST3 COX5A RRAGA GSS ATG101 UBAP2 PSMB6 GRN INTS10 TMEM186 PITRM1 BCKDHA MKNK1 SLC2A4RG HMGA1 MALSU1 POP5 NOP16 TXNDC17 FAM193A H3-7 FBXO11 NDUFA12 PGA5 VCP LSM10 SNU13 DAZAP2 PRM2 RPL24 GSN MARCHF9 ASGR2 BCL2L12 H2AZ2 WDR46 LSM3 GPKOW IDH3B CLASRP PCBP2 MEF2D PSMA4 UBAC1 VWA7 RPL18 DCAF12 ATP5F1B CTSA H3C3 TLE5 UBL5 SNRNP200 RPL36A ATP5MF NUDC MAD2L1BP NDUFC1 SLC25A3 IFT27 RPL19 ATP6V0E1 INTS9 ENKD1 PLEKHJ1 RDH14 ACTG1 EMC7 SHKBP1 BEST4 ARHGEF10L GPX1 TENT4A PORCN TRADD PLPPR2 RPL32 FBXO7 MRPL51 RARS1 SRRM1 MT3 RPL4 SF3B6 RPS11 IL17RA PRKRA ASCC2 TRIM33 ATP5ME RPL8 TMEM147 LDHA MRPS33 HGS TSEN34 SUPT5H ZFPM1 ELOC NDUFB9 POR GPR20 GALK2 AIMP2 RABL6 ECHDC2 RRAS ADCY3 MAX PLP2 CHMP4A COX17 B3GALNT1 RBFOX2 FRS3 PPIE ANKZF1 PDRG1 NDUFAF3 C2orf42 TOR2A RPL13A TRAP1 THOC3 AIRIM COL4A2 CDC42SE1 BORCS6 H2AZ1 CHURC1 FOXN3 MPV17 RARS2 PRDX1 OR52D1 CALM3 MARCHF5 BCCIP EXOSC10 ABHD16A MRPL9 ZNHIT3 ANKS1A SNRNP27 WIPI2 LMF1 PTGES3 WSB2 FARSA REPIN1 HNF1A KLK14 TAF10 PUM1 ALDH9A1 PTGES2 MRPL58 NSA2 PSMC3 TMEM150A TAF15 DNMT1 ACIN1 P3H1 PSORS1C2 YRDC CIAPIN1 GPC1 SFTA2 LGTN ARIH2 CAD MGAT4B FKBP3 ERGIC3 GPBP1L1 MRPL24 EXOC3 GINM1 HIBCH CYREN ALDOA CDIPT CTF1 ACAD9 ABCF3 MRPL37 SLC29A1 EIF3H AP3S1 PSMA5 WDR54 RNF7 MVK CDC42 NBR1 DCTN2 C5AR2 TAX1BP1 MAGED1 ATP5MC2 NUMA1 LTA4H COA3 RNF10 MRPS34 ORAI2 SRP19 GTF2I ACO2 RPS27 RBM14 ZMPSTE24 FAM234A UROD ABHD17A OAZ2 RPS15 PHIP NUPR1 PRKRIP1 CNPY2 POLR2H WDR1 RPS27L KRT85 TARDBP MAP7D1 MYO1C FASTKD4 FHIP1B RAX2 FRMD1 TCIRG1 NAB2 RPS14 MAP7 SON USP48 FAM181A TIMM23 RPL13 PSMD1 VPS4A APOA2 TMUB1 SLC44A2 SAE1 RIPOR1 MVP PDIA3 HIF3A ATP6AP1 PLOD3 TRA2B LZTR1 USP39 LSM7 BTBD6 RPS19 ELAVL1 DDN CAPZA1 NRBP2 MRPL54 TAOK2 UBE2A CDHR2 CWC15 TPT1 SRP14 IK CHCHD2 TBL2 SLC37A4 LIG3 IFT25 MKNK2 HSPA8 BCAP31 LSM14A METAP2 OSGEP TMBIM6 ANP32B CALR POU2F2 ATP5MK PA2G4 PTTG1IP SPINK7 EIF3B B4GALT3 PRR5 PPA2 LZIC DUSP23 ASNSD1 MARF1 DERA NDUFB1 MT1X HNRNPF RPL11 POLA2 STK24 SRSF7 DNAJC4 RABEPK RUSF1 P4HB SKIC8 COPS5 GSDMD OR10C1 DENND10 APH1A ATP5F1A SF3B2 DYNC1I2 PQBP1 MRPS28 ATP5PF MRPS9 ERP29 MFN2 RPL35 HNRNPR PIH1D1 HMOX2 SLC61A1 EDF1 SRSF2 RPA1 AK1 RMDN3 ZFAND5 SURF2 DENND2B DDB1 U2AF1 RPS13 RNASEH2A USP7 SSTR3 IFI27L2 CLPP UQCRC2 SNRPB2 RPS27A RAB5IF RHOA FPGS ACADVL NDUFB5 VKORC1 NTAN1 TPSG1 SDR39U1 AIP GNRH2 TRAK1 AKR1A1 DNAJB11 ARF5 WBP1 NDUFS8 ICOSLG RASSF1 SSBP1 SNW1 EIF3E NOP56 MPHOSPH10 COX16 RAB13 PSMG1 CNFN CAPNS1 RPIA CYFIP1 TRAPPC2L SGTA TOMM7 SSR1 SMARCA4 DYNLL1 TSR3 ATIC BAD ALG1 NRDC PUM2 SSU72 RNH1 UBE3A COPA MST1 PPP1R10 ALDH16A1 COPRS MSH6 PACSIN3 DYNC1H1 MGAT1 PDCD11 VAMP8 EIF2B1 FNDC3B PDIA6 NRXN2 LUC7L2 ISOC2 ENTR1 GOSR1 NDUFB4 MEA1 PRKCD EIF3C WDR26 NPC1 CDC5L MTIF3 PDZD11 MASP1 ECD KRTCAP2 RPL17 MRPS18A CNOT2 ACAD11 PAK6 SEPTIN9 ZNF574 PRPF31 EIF3I VTI1B DHFR RPS29 ZNF593 HYPK PPP2R5C C11orf58 TUSC2 CLASP2 MUTYH EEF1B2 OGFR EIF3J TMED2 EIF4E2 SMIM7 TIMM8B DYNLT1 SNRPA1 KGD4 PDCD6 H3C1 CPNE1 SPOP SHISA4 LAMTOR2 PPA1 DPM1 GSTO1 NAE1 ARID1B SRSF9 TM2D3 MAG MRPS15 SNX3 TMEM9 SF3B1 SAR1A TTC3 EXOSC9 RRP9 CASP3 TMEM183A SLC39A13 SERTAD1 MRPL33 NDUFV1 RPL36AL RPS21 AHDC1 GPN2 SZRD1 HOOK2 TTC14 PMEL ILF2 SMS TAF6L ACTA2 GUK1 TRAPPC4 ARHGEF17 ATRAID KIF21B MRPL53 CNP SNUPN DGUOK PRICKLE4 FSD1 RPS4X KRT32 MAPKAPK5 TMEM18 PRELID1 CCT3 CD99 ARHGDIA CCNI UBA52 B3GALT6 NGRN SLC12A7 ENO2 EIF1AX DNPH1 ZBED4 RPL18A EXOSC1 RPLP0 THUMPD1 PSMF1 POLD4 LPIN2 PSMA6 KRTAP2-4 PPIL3 ZBTB48 MCM7 HCAR1 CPSF4 EIF4G1 RTN3 RMC1 DDX1 VPS28 NDUFS6 EHD1 EMC6 AKR7A2 VEGFB MRPS7 PRPF6 GNB1L LAPTM4A DDX47 PPIP5K1 MRPL46 TCP1 NCKIPSD RPL3 PCBP1 BUD13 BZW2 DLK2 MTHFS NIF3L1 LENG8 TRMT112 JTB MLEC MTX2 IPO13 AARS1 EEF1D RPS17 PRR13 ZNHIT1 FBXL15 NHP2 HEXA NDUFAF4 MED26 DVL1 CAPG CNBP GHSR MPV17L2 SRP54 GHITM REXO2 PHPT1 SDHB CCDC127 ATP6V0D1 GATA4 PSMD7 MED19 OS9 RPL10A SNTA1 PUSL1 SPSB3 ZNF592 TMX1 ARL6IP1 SFXN4 RRH BCAS2 RPL5 SIVA1 EIPR1 METTL5 FES EIF4B MRPL39 TRNAU1AP RPL26 MRPS25 PDIA4 MRPL21 ZFR RALA SH3BGRL3 RPAP1 PRDX6 FAM219A LSM2 ATP5IF1 S100A11 RNF26 YY1AP1 BAHD1 PSMC1 LHB DAD1 ERLIN1 MRPS18B ACTR2 SYN2 RPL27 MIF SLC2A8 TAF7 TRIM27 PKN2 INTS5 ATP6V1E1 ITPA PDLIM4 PSME2 TINF2 HM13 ILKAP TPR TRAFD1 MYL6 TTC4 RBBP7 OCIAD1 YWHAQ MRPL48 FOXJ3 RAB5A MRPL16 PALM CEP170B MCRIP2 C1orf35 CHST14 PTMS RABGGTB DYNLRB1 MXD3 MRPL22 DMWD ARRB2 RHEB M6PR TSPYL2 PACS1 MANF BABAM1 WDR6 ARPC5 PDCD2 TIMM13 MIF4GD SEMA4C HMGN3 RCN2 TMEM230 NFKBIA RBM39 ZDHHC6 OCIAD2 RPA2 TMCO4 EIF4H ATP6V1G1 PFN1 PTDSS1 KCMF1 ATP5MC1 NACA HSP90AB1 CNTFR OTOF COPS3 COASY EMG1 ANXA11 VPS37C SPSB4 TESK1 PSMD9 GOLGA2 TAF6 PPM1A ZNF512B KCNH4 GTF2F1 COX6B2 POLR2B MDH2 PSMD6 NDUFB8 PLEKHG3 SPATA2L PNKD CPSF3 KLK9 A4GALT GLRX3 NUCLEOLIN EP300 NSMF PRMT8 ENTPD6 KANSL1 YIPF2 HNRNPD EBNA1BP2 EIF2S2 XRCC1 FOXO3 NDEL1 ITGA5 GGA1 RDH11 ZFP91 DHX9 OR4D10 SLIRP RNF113A ZNF688 G3BP1 CD81 YY1 PLSCR3 ADSL SLC25A39 RNF130 DDOST NOP53 TUT1 PRKACA TSG101 DIRAS1 UQCR10 HSPE1 TMEM14B RBFA RPP25L DUT RAP1GAP LTAP1 NDUFB11 HAX1 CEACAM7 APMAP PSMA1 SNF8 PLPP2 CDC123 RPL28 LRP10 NDOR1 CLDN11 ATG3 PIM3 CIAO2A ACP1 CTRL NOC2L YBX1 GOT1 BRAT1 YTHDF1 BUD31 HSPA9 VPS35 CTIF FBXO21 TKT CETN1 RGS11 OR2H1 SAP18 CIAO1 HCRT LMNA ADIPOR1 ZNF787 SELENOW ELP6 SUPT4H1 UQCRB DBNDD1 MRPS18C RPS7 SMPD4 TAAR5 TMED3 LSM4 SERF2 IGBP1 MYDGF USP11 PPP1R8 YPEL3 NEIL2 TOMM20 LARS1 CYCS PLA2G6 UQCR11 ARF1 RHO NUTF2 GLG1 RPS23 EI24 RPL21 NECAP2 PCOLCE HAGH SQSTM1 TBCA FTH1 YTHDF2 HDAC1 RIC8A DKC1 EPHA8

Column: 1471-2105-10-42-S1.xls-Sheet1-upp
Genes (1917): C1orf122 HERPUD2 IRF3 CIT USP7 MED15 TBC1D20 USP3 SMYD4 ZNF26 ATP5MC2 BNIP3L NELFB ACTB KCNH7 RPS20 SLC27A1 BIN3 CLIC1 MIF ZCCHC17 RUSC1 HK1 SNAPIN AKAP8 KCTD10 CAMKK1 OPALIN OSBPL9 BLCAP UROD TUBA1B RPL26 MTMR14 PUM2 RAD23A ABCF1 TDRD7 SRSF11 ZNF384 ZMPSTE24 ACTMAP JAK1 TMEM109 PABPN1 PDHA1 TRIM61 ADD1 XRCC6 DDX55 A1CF CHCHD10 NOP10 PDHB SDAD1 MTIF3 SLC25A36 ZNF490 ARHGEF1 AFG3L2 GAA MRPS26 HAX1 NDUFC1 CYREN CAP1 POLR2G IGBP1 CRADD CHD8 CS RLF RPL5 ADNP MED29 YWHAB TMEM126B UBE2D3 COX7B ITPKC SLC12A7 RPL8 OAZ2 NGDN NDUFB5 RNF20 CDC123 BCKDHA FASTKD5 CGGBP1 ZNF558 XKR5 KXD1 HPF1 CSTF2 NPM2 STUB1 MRPL23 ZNF529 CCDC17 FAM50A FBLIM1 SH3KBP1 LRRC51 CYSTM1 MADD SNW1 EIF2B4 PSME1 NEDD8 CERT1 KATNA1 MICU2 BRK1 SF3B1 DNAJC14 CTTN ATP6V0B ACTR10 MEN1 LAPTM4A CERS5 L3MBTL2 NOP58 MARCHF6 NDUFV2 ISG20L2 ITPRIP LRRFIP1 SNX33 PHLDA3 FBXO7 KRT10 TMEM42 RNF7 CRTC3 PUF60 KDM2B ECH1 ACP4 HDAC10 TWF2 RBMX SCP2 SF3B5 PTGES3 MIER1 ZNF664 SDE2 ATG14 CNDP2 RPL35A TRIP12 ANXA11 GSTO1 OXNAD1 RPUSD4 NAIF1 SCAMP2 FUCA2 APH1A RPF2 AP3M1 CD81 CCDC9 ADHFE1 AAMP PABPC3 ZNF337 PSMB2 SNRPG PMPCA TTLL5 VPS29 ZP4 RPL19 SERINC1 EEF1B2 ZNF691 UBQLN2 USP21 TARBP2 CLPTM1L CHMP7 H2AZ2 MOGS SSBP1 PHF5A SEMA4F GABARAP TIMM8B CBX1 LARP7 C1orf198 CNOT7 IER2 ALG6 TOP2B UQCRFS1 MCU LHFPL2 RAB2A ATP5PB CDIPT UBE4A ACTN4 SERF2 DYNC1I2 SEMA5B RPS5 TMEM116 ZNF746 RMC1 LYSMD1 AP2M1 SF3B4 ATG4A SUOX TRMT10C EIF4A2 STARD3NL SLC25A20 FNBP4 NAXE SNRNP70 STRADB SRP14 TMEM50A TNFRSF1A GORASP2 TAB3 MRPS24 TMEM69 ATP2B4 ESYT2 PNPLA1 ATP6V0D1 INPP5E SLC35B2 RTL6 CSRP1 EIF3F NDUFB6 BUD23 NCOA4 UBC DDX47 ITGAE COPB1 PPIL3 GATAD2B ARAP1 MTREX MAK16 SEC11A DENND4C TLNRD1 TMEM59 BRD3 CAPN2 STK25 TMEM256 SERPINB6 YAE1 SMARCD1 MTA3 CDC16 ALG5 HDHD2 STK35 COQ10A BET1 RPS24 TIMP1 CNEP1R1 RNF185 FAM219A GBF1 ZCRB1 DCTN2 RGL2 MRPL32 HELZ NDUFA9 FBXL12 RHOG MRPL22 CMSS1 MRPS6 PHF23 HNRNPAB DHX30 RPS12 TRIM28 COA8 TOR1B HARS2 CREG1 COPRS OSTF1 ZW10 CIAO2B ZNF2 SLC15A4 RTCB CAPNS1 NPLOC4 RPL34 NSUN5 SVBP PLEKHJ1 RPL41 CIAPIN1 HSP90AA1 MSL2 PTP4A2 MED9 FIS1 KRAS ALDH9A1 CMIP GGNBP2 PFDN5 ALKBH6 PLOD3 PANK2 GLO1 MRPL24 MYADM GGA1 COX8A FTH1 BRD4 SLC25A3 ANKRD13A GON4L BOLA3 CCDC12 CIAO2A ZNF207 RPL7 VOPP1 EIF2B2 REPS1 RPS21 DCUN1D3 PCNP ICMT CLEC16A TXNDC11 PPHLN1 RABAC1 CCNK MGST3 TBC1D2B MRTFB TOMM7 IDH3B EIF2AK1 GOLGA7 RPA2 AGAP4 CCNG1 NDUFA6 PAPSS1 LCE3D HNRNPDL DNAJC11 EIF2B3 RAB5B SAE1 RALGDS WDR55 SPINT2 TUSC1 PTPN9 SUPT5H NCOA6 WAPL TPRKB CTNNA1 SUMF2 ABL1 PPIB SCAP RPAP1 EIF3G PHACTR4 ATP1A1 COQ10B BCAP31 RPL13A LZTR1 NT5C3B ZNF766 IFRD2 DDIT3 PSMB1 LCA5L TXNDC17 PHF13 COX6B1 ATP5MK SS18L2 DYNLT3 C9orf78 MRPL39 PLIN3 HNRNPA2B1 ZBTB24 TMX3 EIF6 CAPN1 MGAT4B VBP1 ARF5 TMEM165 VPS4A RBBP7 KANSL1 MAT2B PARL MARF1 ANXA2 FICD NUDT3 SPCS1 COPB2 JARID2 PRPF19 RPS3A EIF4ENIF1 MEA1 GOLGA5 FILIP1 B4GALT2 CCDC90B OR51B2 YWHAG GNB2 MED12 ACTR2 CCNH PLEKHA1 TRIM56 LSM10 NIPSNAP1 ZBED1 VCF1 IPO13 CALM3 RPS9 FUS ZNF615 MTCH2 UBXN2A OXSR1 ACO1 MED10 SOD1 TRA2A RPS10 RPS6 TCF20 RACK1 GTPBP6 OXA1L POLR2J2 CYB5R3 NUDT10 VPS52 CYB5D1 SRSF3 TXLNA RPL14 UQCRH BCL9L CAST GUSB TYW3 DDRGK1 SPG21 MYO9A OSER1 NUBP1 EEF2 RAC1 NUDCD3 DLST TMEM143 STARD7 RPS11 WDR47 TIMM9 BRD2 COX5B PSMB4 MPV17L2 GOLGB1 GPX4 SNUPN TMUB1 SLIRP GORASP1 GNA12 AUP1 C1orf35 ZNF93 PIAS1 IER3IP1 KLHL18 GNL3 ARCN1 SNAP47 RPL21 SHLD2 KRTAP4-2 COX7A2L AREL1 NRM RPL27A MLF2 RPL31 ZDHHC6 GARRE1 VPS50 C6orf136 PKM PLRG1 ISCA2 RSRP1 AQR NRBP2 PEA15 NIF3L1 COP1 COPS7B POLE4 CLASP1 LONP1 IMMT CSTB ALS2 CSRNP1 FAM156A FBXW5 SDHA NIPA2 NDUFA3 CMPK1 QRICH1 UBA1 CTDSP1 PIP4K2C TSTD2 CTCF MPST SRP68 POGZ HMGN1 ZFAND3 VIM NOP14 ZBED3 USP40 WDR37 SAT2 BAP1 PPP2R2A ATF7IP PDPR BLOC1S1 WDR73 NAPSA SGSM2 APEX1 SYPL2 RPL3 RNF4 ANKRD54 SRP9 TERF2 RAB13 RPL36AL MTCH1 BTBD6 PHF2 PGM1 ANXA7 DPP8 METTL9 RGS19 GTPBP10 COG2 RPL23 RPN2 MANBAL WDR70 ACTG1 RILP ACSS2 MRPL16 HGS CCDC92 RPS15A CHD2 VPS36 NOL7 ARL6IP5 TMEM126A DACT3 KCNS1 TRIT1 TRIAP1 CCDC43 RBM23 PFKL INTS9 SSU72 PPP2CA RPL23A RABGAP1 TBCA ZNF346 NDUFA11 WBP2 KEAP1 ZNFX1 COXFA4 ARV1 SLC35B3 FBXO42 MYL6 SUCLG1 DCP1B NARS1 TMEM147 SDCBP UBE2E1 MED22 DNAJA3 MAF1 SART1 SREBF2 ZNF148 CTSA GTF2E1 PFDN2 RMDN3 ATF4 TTC5 XPO6 CLK2 NFKBID PUM1 EEF1G RPL7A RBM39 PRDX6 NHP2 PWP1 RAB2B IFITM2 HECA UPF2 RNF135 FAM120A NDUFV1 MAP2K1 HDGF MPLKIP CRLF3 GPBP1 ZFPM1 INO80E FTSJ1 NOD1 PSMD14 TMEM14C UBR5 NRDC CNN2 ZC3H10 ATP6V1F MORF4L1 SNRPB2 RPL37 RRAGC IFNGR2 NSUN4 CTR9 PRICKLE4 TOR1A RPL29 TMSB10 FBL CHD3 SLC25A38 GLMP ARL6IP4 TALDO1 SLC39A13 NDUFAF5 SCLY POLR2I ZNF514 TTC31 SON MYO1C NSA2 ZNF775 TMEM167B BOD1 GNB1 PEBP1 CAMLG ZCCHC3 LMAN2L RO60 IARS1 CYB561A3 VPS72 KLHL8 TBK1 SF3A3 KRTCAP2 METAP1 GOLPH3 PSMC1 SHISA5 CALM2 MAPRE1 TCEA1 ERLEC1 CD276 TRAP1 SRA1 ZCCHC8 ZDHHC7 DCTN3 CTDNEP1 MKRN1 OPN5 UBR4 SCAMP3 PMS1 EIF4B FAM91A1 NOC3L PPP2R1A UTP14C YPEL3 PARP1 TMED9 NDEL1 DPCD STX8 HS1BP3 CASP3 KATNIP MFN2 TRMT2B FLII BIRC2 SNRPA ASNSD1 KLHDC3 MICOS10 MRRF COPS7A PNPLA8 FAM181A KLHDC8B MORF4L2 PLAC8L1 SCYL1 ELOF1 HEXA NDUFC2 RBM4B STRAP ABHD14B TOMM40 SELENOS MXI1 WDTC1 ACAD9 FANCC PSKH1 DNAJB13 NECTIN2 ABHD17A RCC2 MKRN2 ARFGAP2 ISCU ATP6V1E1 ZNF260 GRHPR NDUFB1 TAC3 HPS3 FERRY3 GUK1 RNF122 UTP6 UFC1 ATP5F1E PYM1 NDUFB4 SCFD1 RPS14 TERF2IP IGSF8 MRPS9 NPTN VAT1 SBDS THUMPD2 APBB3 ADAR RTRAF NDUFS6 TXNDC5 FAU EIF2S1 NAP1L4 S100A11 DYNLRB1 GINM1 FAM193A FAM53C RRAGA HMGN2 RNF111 RPS25 C19orf53 VKORC1 RPL4 SLC41A3 XRCC5 CLASRP ADIPOR2 PDIA3 COX14 TBL2 GPATCH8 ERMARD DFFA NDUFB2 NCOR1 UBR7 B3GALT6 PRMT1 EMC7 TRIM21 CHCHD1 DNAJC13 DUT RFT1 YWHAQ SLC39A10 NHSL3 MAN2C1 PI4K2B MZT2B IARS2 GPATCH3 VPS8 AP5M1 PCF11 IK PSMD6 HVCN1 KANSL2 ARL2BP NDUFA2 EMP2 KDM3B HMGN3 LAMTOR5 MFF DCAF12 NFKB1 RPS7 TMA7 B2M CLSTN1 VASP ZNF317 SOCS4 ZNF213 LRRC37B GSTK1 CAD PABPC4 UIMC1 ZNF274 OFD1 EXOC1 DIABLO VAMP7 GPS2 SLTM SEC13 DYNLL2 CDAN1 PPP2R5E UBP1 MRFAP1L1 SLC4A1AP SEC22B TTI2 DROSHA NGLY1 ZNF510 ATP13A1 RPL15 SERTAD1 SEC62 ESS2 ERGIC3 TPI1 DNAAF5 FOXJ3 CCNI HSPA1A SELENOK CCDC32 CES2 EIF3E RBM14 ARPC3 ATXN10 ARHGEF2 CNOT10 SSR4 OXSM PSMB6 PPP6R3 SAAL1 HLA-A MID2 ANAPC13 TPRG1L MTRF1L ANXA5 NCK2 RELCH IL17RA FOXJ2 POP4 NFS1 RAD23B AVPI1 DPF2 ARHGAP1 OSTC CKAP4 ACTR1B ZMYM3 TJP1 DCUN1D5 RNF10 POP5 PYGO2 PDCD6 CALCOCO1 PI4KA AKR1B1 SRSF7 HYLS1 SLC61A1 TMEM60 CHST14 SPATS2L CDC23 SEC24C ADIPOR1 RPS29 CSNK2B HAPSTR1 ARHGEF18 MYD88 EIF3A CHRAC1 SNRNP200 ZSCAN22 MARCHF9 LEPROT PIGU TCTN3 SLMAP EIF2B5 BRAT1 THAP7 ERH PLEKHO2 CFL1 SMIM3 SRP19 EBPL ZRSR2 RNF11 RPL18A RPF1 BBS2 ANAPC15 RPLP2 RPL37A TCERG1 IRF2 KIAA2013 TMEM260 UPF3B NDUFS5 KYAT3 BBX KARS1 ZC3H15 LAMTOR3 SYVN1 RNF38 MAP3K3 ZNF146 TUFM MGME1 MRPL55 TUBA1C MGAT1 ZNF12 TFG BUD31 B3GLCT KHDC4 OCIAD2 NCSTN ZNF418 PRDX1 NUB1 LSM3 TRIM39 DDX10 DOLK KDM3A GCC2 CCDC51 GDI1 NDUFA13 ABCF3 CNBP DYNC1LI2 KIAA1217 TBC1D14 TRAM2 PPP4R1 GOLM2 TMEM115 SF3B6 RARS1 RER1 PMPCB CDK2AP1 MRPL20 PDCD11 ZNF582 ANKRD49 NDUFA10 TRIM26 EIF4A1 SYF2 MAGED1 ILK F8A1 TMEM87A DAP3 UBE2Z ZDHHC5 UBE2I PITPNB ZBTB11 AIMP2 KIAA1191 TBC1D10B SLC7A3 BAG3 PSMA1 NSUN3 CHTF8 HADHB USP9X CYFIP1 UHRF2 CLOCK LETMD1 TMEM258 EIF2A TTC19 AAR2 BTBD1 DDAH1 RPS4X MRPL47 NR2C2AP CCNL1 ARPC1B TRAPPC8 SH3GLB1 RTF2 DBI YIPF3 RAB11FIP5 GNAQ LRRC28 SCMH1 VARS2 RPS17 SRP54 MARCKSL1 PABPC1 ITGAV U2AF1 ANKHD1 RING1 COMMD1 RNF121 CCT3 RPL32 KLHL42 MED19 SLC25A2 TFIP11 S100PBP HGH1 IRAK1 FEZ2 SELENOW GANC FAN1 COX5A SLC2A9 RPL27 SUMF1 RAB21 HDLBP PIK3R5 HSD17B10 MFSD1 ZC3HC1 CAPZA1 CTBP2 UBR2 EFTUD2 TXNDC12 ATP5F1B AARS2 DARS1 SMARCB1 TRIP10 PSMB7 SUN2 ACP2 LRP10 PARP16 TSPO C1orf74 CSDE1 RPS27 GPBP1L1 RRP36 TMEM9 NFE2L1 SUN1 NSMCE1 RPS18 ZDHHC16 ACTR3 BMS1 PRKAB2 SELENOH BACC1 SEC61B PRIMPOL CMTM6 STAM CCDC25 AP5S1 VDAC2 TMEM243 R3HDM2 ATAD1 AHCYL1 WDR45B TMX2 MAP3K11 DCP1A IMP4 RPP30 RPP21 RPS15 KDM4C LDHA METTL1 DTD2 SUMO4 UBE2R2 IMP3 P4HB SIK2 CDK5RAP3 HNRNPK KIF3B ACBD6 ADCK1 RBM4 HEATR1 MRPL36 HYAL2 PABIR1 MPHOSPH10 IAH1 PPP1R11 ARL2 ERBIN TRIM11 RCC1L RNF44 FBXW9 NUDC RPL35 LAMTOR1 WRNIP1 RPL26L1 CRLS1 SAMD1 SQOR AP3S1 RHBDD2 COMMD7 KIAA0753 NOA1 NFKBIA VPS26A GABARAPL2 ALG2 ADAT1 ARL6IP1 EEF1AKMT3 SLC26A11 AP2B1 CLTC TMEM222 RPP38 RPL11 BCL6 POLR3B PHETA2 DRG1 LTAP1 EIF3K TUBB4B CMTR1 UBQLN4 DDX42 RBPJ TRPT1 XKR8 TMEM120A RPL30 SURF6 POLE3 PPP1R15B TOMM20 USP11 GNPAT SNRPD2 LTA4H DDX56 SLC35F6 SMIM19 NDUFB9 TRIM32 TSG101 FCHO2 IFT80 TAF1D TAGLN2 NDUFA8 NFE2L2 XPO1 FUNDC2 MRPL53 ZNF512 SUGT1 MDH2 KGD4 SPPL2A C11orf68 DHX16 RPAIN AMY2B A2M PREB VPS11 METTL17 GALNT11 NSRP1 H3-3A SLC25A39 POLR1C YTHDF2 RPS27A HSD11B1L TRAPPC5 DDX41 FBXO34 ANP32B TP53BP1 DUSP23 VMP1 DNTTIP2 YTHDF1 POLR1A ADNP2 RPL17 NPC2 CNOT11 UBTD2 DUSP18 NMUR2 PTBP1 ABHD16A TRAPPC1 LRRC47 GSKIP CHSY1 NUDT16L1 TBC1D9B FBXO25 ERP29 MEPCE SARAF NLGN2 MTPN SELENOI PPP1CC ANXA4 MAPK6 ZRANB2 ZSWIM1 RYBP DHX32 BAZ1B ZMAT2 RPS16 ZFC3H1 CNNM3 EMC4 HPS6 PDIA5 MAPKAPK3 GUCD1 TRIP4 RETREG2 ZMIZ1 ANAPC4 ZBTB49 IMPDH1 RPL12 FAM32A CHPF SIRT6 EMC3 MEGF8 CD63 TSLIG1 TXNL1 KLF10 THAP8 WDR75 TSPYL4 ATG9A NDST2 UBB TATDN2 EEIG1 TNPO1 ARPC5 TNIP1 TM2D3 USP4 HEXB BUD13 MKKS MTMR12 RPL36A UGP2 FARSB SARS2 CGRRF1 RPL39 RPS19BP1 EIF3L SKIC2 EWSR1 MIGA2 SELENON PPP1R13L AGPAT1 COA3 TBC1D10A DBNL DSTN PHB2 SLC25A46 DYNLT1 PIK3R4 PTCD1 AFTPH PARN RWDD4 UBA52 SLC25A26 ETF1 TCF12 DHRS1 NECAP2 MOSPD1 MED11 INTS11 UQCRQ NDUFS2 DAZAP1 COX6A1 STX4 INTS5 EID2 TXN BIRC6 ATP5PD SSR2 EIF4H PRCP KPNA3 TAF10 MLH1 CAMK2G SPRYD4 SRSF2 ILKAP RPS13 MAML1 PACSIN2 NEK11 LOXL4 PIP5K1C RPL9 TMEM138 CLP1 WDR81 UQCRC1 FBXW4 CCND3 CEP170B MUL1 PFN1 ACTR1A ARFIP2 NDUFB11 TSR2 SURF4 UBE2NL POU2F1 SETD7 SDR39U1 CPSF4 FBXL3 PSMD7 RPS8 MKNK1 SPAG7 IFT172 ERCC3 CCT8 NUDT5 PRR13 POLR2B TMEM18 COX10 MNT PPP1R8 NSMCE2 EIF3H SRSF4 IFITM3 TBC1D15 BCS1L GHITM VMA22 FAM8A1 INPPL1 APMAP SAP130 MRPS22 ATP5F1C MYCBP2 SRSF5 LASP1 MRPL49 CHCHD2 DEDD2 GNG5 PIGG TENT4A MANF PRDX5 ABHD5 NDUFS3 SMIM12 SPTAN1 RPLP1 ADAD1 EIF4G1 VPS18 COPS6 YY1 KIFBP LMBR1L SARNP PRKAG1 PPP1R35 PRORP HMGCL SLC23A3 P3H1 IRF2BPL DDX21 ITPA NCBP3 MDH1 GNPTG MTCL2 RPP25L EXTL2 ALDOA PSMC2 PPT1 VTI1B RPL6 GARNL3 INTS10 TRIR FCSK ATP5PO MICU1 TRIM44 LRRC8D PSMG3 TRPC4AP STRIP1 DUSP11 RTF1 MMS19 MTPAP PCSK4 DDB1 TOMM70 NAGK MARS2 RAI1 CTBP1 CCT7 LUZP1 TGDS DHX33 SRXN1 SLC25A11 FUOM ZNF285 MRPS27 FBXO9 DENND5A GLG1 RNF149 JDP2 DYNLL1 NIT1 SUSD6 PPIA LSM6 ACADVL BAG6 NDUFB3 MPC1 THOC5 WDR83OS SMNDC1 TRIM41 MRPL48 MUS81 FAM234A AARS1 KDSR COG3 SEC24B UBE2Q2 BTF3L4 SIN3A ANKRD17 CDK4 ADPRS RAPH1 EDF1 LYPLAL1 BFAR CNP SFPQ GTF2B TMBIM4 UXT MMADHC MRPL33 ATP6V0E1 CLTA ARMCX6 PCBP2 ATP2A2 PARK7 CDC26 DPH7 TSPAN14 MAEA AIFM1 EIF2B1 RAF1 ZNF665 VPS4B MYH9 BANF1 SEPTIN7 SELENOF PIP4P1 PI4KB TUBB CRTC2 PSMA6 NISCH USP5 GTPBP3 UQCC2 TTC17 EEF1D ZNF410 GATD3 RPL38 MRPL3 CUEDC2 PSMB5 PRPF8 ZDHHC18 ZBTB4 AP2A2 MCC ZNF212 GPI HERPUD1 ANXA6 ITPRIPL1 SURF1 UAP1 BLOC1S2 FTL BTG1 DDX1 CTDSP2 HLA-E DNAJB11 RPL13 COX16 PDCD10 TRIM4 DOLPP1 SNX3 JKAMP MRPS35 DAD1 MFAP1 ARPC2 TRMT112 MTX2 NXF1 PTPN4 PSMD2 COMMD9 PSMA4 PIGS AP4B1 RIC8A WDR7 AKR1A1 CUTA PRMT2IP ATRAID BRI3 UBAC1 ATP5F1A HEATR5B RPS3 MRPL46 HNRNPA1 ABHD4 PDZD11 LGALS3 FIBP TPT1 PTPN1 RAMAC PCED1A INIP TMEM39A STAMBP RNF40 COG6 CCDC174 SGF29 PHF11 MRPL38 GNPDA2 ATP1B3 RNF103 LSM7 BTBD10 HINT2 OR51B6 RBM15B CDC42SE2 NELFCD HYOU1 DDX5 SLC25A6 KCTD18 TMEM263 CNOT1 ZNF627 DPM1 RPL24 URM1 PSMG2 KHDRBS1 ARAF DDX50 SLC38A2 DUSP22 PTTG1IP TMBIM6 FOXRED1 KYAT1 PRKAG3 YPEL5 DPAGT1 ATP5PF TOMM34 RPS26 MYL6B ATIC NDUFAB1 CTSO PNPT1 TSC1 JTB VCP UBAP1 ZBTB9 DENND6A PARP4 RNH1 EIF4EBP2 TMEM234 RPL10A ATP6V1G1 ABCC10 DNAJC7 CWC27 TEX10 SCAF8 R3HDM1 PNPO FKBP3 RPRD1B PRR14L XPC MRPL54 EXOSC5 SPMIP9 FUBP1 MAP7D1 ACBD5 SHOC2 NGRN ZSCAN29 OR1I1 TSEN34 UTP20 FHIP2A EEF2K GRN ANAPC1 BPIFA3 PCBP1 SUPV3L1 RAB8A POLR2H RTN3 COX4I1 RPLP0 HMCES C5orf15 CLK3 AHSA1 NME6 CCNC ZZZ3 NT5C3A BRD9 CHMP2A PSMD1 PSMC5 RNF34 NACA POLR3C TSLIG3C NAA38 SND1 VPS25 RTN4 FHIP1B CCDC50 RAP1B NDUFA1 ATP5MJ GPX1 SECISBP2 MED13 HSD17B12 NUP214 MRPL18 HDAC3 SCYL2 GYS1 NUCLEOLIN TAF6 OGDH SLC35D4 EIF3I SLC25A45 SNU13 MCRS1 MICOS13 ZNF8 ZFYVE1 CWC15 PHAF1 ATP5MF ZNF143 ZFYVE27 EPHA8 KCMF1 C1orf52 ZBTB5 SRSF9 PIGT URGCP RWDD1 VPS37C TYW1 C2orf42 STX18 ECHS1 RNPEP RPN1 BCL2L2 SNX9 NDUFA12 ARPC1A PABIR2 ROMO1 ZNF644 SEC31A HNRNPM CCDC6 CEP120 HBP1 RNF146 ASH1L SLC20A1 SUPT20H TMEM43 SNRK EIF3D RTTN ZSCAN21 COPS2 JAGN1 NICN1 MRPL21 MRFAP1 GTF3C6 GAR1 RFX5 SLC35A4 CYP8B1 TAF5L PIH1D1 RAB10 LMBRD1 SIRT2 SETX
